Gene lists read by software from the paper's tables and supplementary files (Rummagene). Names were converted to human gene symbols, whatever the organism studied; row order is not kept.

Genes (67): SLC51A, PTPN21, MFSD11, CCRL2, CCT6A, NRBP1, ZNF713, MXRA7, GTSE1, SH3YL1, DCBLD2, ZDHHC19, SPATA7, YTHDF2, MFAP3, HMGCS2, ACP1, RUFY2, SUMF2, PSPH, IFT172, PPM1G, ALKAL2, REEP3, PHKG1, IFITM5, PPARA, DCDC1, SLC6A20, GOSR2, TTC38, TTC39B, IRAK1BP1, IL36G, SZRD1, CPS1, WNT3, TMEM161B, CD207, DNAJC24, ASTN2, SLC16A8, PHIP, CLGN, GCKR, FAM114A2, GMEB1, ZAP70, SNX17, CYRIB, SCOC, FNDC4, TRMU, ST3GAL6, DYNLT2B, JMJD1C, GAK, PPP2R5A, CEP70, DNA2, PACC1, NIPSNAP2, SLC1A4, EIF2B4, LDLRAD3, KANSL2, PHGDH
Column: 42003_2021_1788_MOESM4_ESM.xlsx-Supplementary_Data_6_MAGMA-EnsemblID
Caption: After quality control and imputation, genotype data for 7,289,5**1**  Supplementary Data 1-18

Genes (68): ZDHHC19, CPS1, SLC6A20, REEP3, IL36G, GOSR2, SUMF2, MRPS17, YTHDF2, CYRIB, PHKG1, DCBLD2, SPATA7, TTC38, NRBP1, SLC16A8, ST3GAL6, SNX17, IRAK1BP1, GMEB1, ZAP70, ACP1, CLGN, MFSD11, MFAP3, KANSL2, PPM1G, PHGDH, SLC1A4, TTC39B, HMGCS2, GCKR, WNT3, SH3YL1, SCOC, PPARA, GAK, DNA2, CCT6A, FNDC4, CCRL2, SZRD1, PPP2R5A, PHIP, JMJD1C, PSPH, TMEM161B, TRMU, IFITM5, EIF2B4, RUFY2, SLC51A, ASTN2, CEP70, DCDC1, LDLRAD3, DNAJC24, MXRA7, PACC1, ALKAL2, FAM114A2, CD207, GTSE1, ZNF713, DYNLT2B, PTPN21, IFT172, NIPSNAP2
Column: 42003_2021_1788_MOESM4_ESM.xlsx-Supplementary_Data_6_MAGMA-Symbol
Caption: After quality control and imputation, genotype data for 7,289,5**1**  Supplementary Data 1-18

Genes (95): LANCL1, JMJD1C, METTL23, EVI2A, SREBF1, CCR1, PHGDH, SUMF2, STARD10, TNFSF13B, NRBP1, SLC1A4, SACM1L, TPI1, MEF2C, ZNF512, NENF, CGREF1, GPA33, PPM1G, ZNF513, SMOC1, CCR9, REEP3, IFT172, SUPT7L, PLXNA1, SNX17, SLC4A1AP, MRPS17, REG4, KHK, DCDC1, MXRA7, PSAT1, CD320, TRIM54, NUPR2, TMEM161B, ATRAID, CAD, KRT72, PACC1, PLEK2, JMJD6, ABCA1, CLEC3B, EOMES, CD14, SLC5A6, GTF3C2, LIMD1, ABCG1, LPGAT1, DNAJC24, MYLIP, PPP2R5A, CCT6A, TMPRSS13, SRSF2, ZNF697, PHKG1, VOPP1, HMGCS2, ZNF713, WARS2, TTC39B, CDCP1, PRPSAP1, CCR3, PAX6, EPHB1, GPN1, EIF2B4, PGGHG, CXCR6, NIPSNAP2, LILRB4, UBE2O, PSPH, NRBF2, PHETA1, MFSD11, KLF11, CREB5, ST6GALNAC2, CCR5, CHCHD2, AARS1, KRTCAP3, SLC7A1, ST6GALNAC1, CPS1, CD109, LARS2
Column: 42003_2021_1788_MOESM4_ESM.xlsx-Supplementary_Data_8_eQTLs-symbol
Caption: After quality control and imputation, genotype data for 7,289,5**1**  Supplementary Data 1-18

Genes (9): CPS1, PHGDH, JMJD1C, TMEM161B, ZNF713, SLC1A4, NIPSNAP2, NRBF2, SUMF2
Column: 42003_2021_1788_MOESM4_ESM.xlsx-Supplementary_Data_9_Coloc-Unnamed_5; 42003_2021_1788_MOESM4_ESM.xlsx-Supplementary_Data_9_Coloc-Unnamed_6
Caption: After quality control and imputation, genotype data for 7,289,5**1**  Supplementary Data 1-18

Genes (13): SLC1A1, ACP1, REEP3, STIM1, IFT172, PPP2R5A, DYNLT2B, PHGDH, NRBF2, SNCB, TTC39B, DNAJC24, MXRA7
Column: 42003_2021_1788_MOESM4_ESM.xlsx-Supplementary_Data_10_TWAS-Symbol
Caption: After quality control and imputation, genotype data for 7,289,5**1**  Supplementary Data 1-18

Genes (145): ELP4, CERS4, CREB5, NIPSNAP2, CD207, SEPTIN14, SH3YL1, CD320, TNFSF13B, EIF2B4, WARS2, IFITM5, SPATA7, SZRD1, ZNF513, JMJD1C, MYLIP, SLC16A8, CCR1, GPN1, ZNF697, TTC39B, YTHDF2, ABCA1, KRT72, EPHB1, NENF, TMEM161B, CD109, NRBP1, REG4, DCDC1, KLF11, LANCL1, LPGAT1, DYNLT2B, SLC51A, CLGN, LIMD1, UBE2O, PHIP, SLC4A1AP, STARD10, PPM1G, GOSR2, SACM1L, ST6GALNAC1, SUPT7L, IRAK1BP1, PTPN21, TMPRSS13, ATRAID, IL36G, IMMP1L, PSAT1, KRTCAP3, TRIM54, CGREF1, PHETA1, PPARA, VOPP1, CCR9, GCKR, CLEC3B, SLC6A20, SRSF2, SLC4A7, ALKAL2, ACP1, METTL23, DNA2, MFAP3, CYRIB, TTC38, LDLRAD3, IFT172, SLC1A1, PAX6, KANSL2, MPV17, LARS2, PSPH, KHK, PACC1, WNT3, LILRB4, PLEK2, JMJD6, PPP2R5A, ST3GAL6, SREBF1, GTF3C2, CEP70, HMGCS2, DNAJC24, GAK, SLC1A4, REEP3, GMEB1, MXRA7, FNDC4, ZDHHC19, SMOC1, CCRL2, ZAP70, CD14, CHCHD2, TRMU, RUFY2, DCBLD2, FAM114A2, ASTN2, CDCP1, ZNF512, ST6GALNAC2, MRPS17, CAD, MEF2C, PRPSAP1, FBN3, PHKG1, SCOC, EVI2A, CCT6A, SLC7A1, PLXNA1, SNX17, EOMES, CCR5, ABCG1, AARS1, MFSD11, TPI1, GTSE1, GPA33, SLC5A6, TRIB1, CXCR6, SUMF2, PHGDH, NUPR2, CCR3, CPS1, NRBF2, ZNF713
Column: 42003_2021_1788_MOESM4_ESM.xlsx-Supplementary_Data_11_Genes-symbol
Caption: After quality control and imputation, genotype data for 7,289,5**1**  Supplementary Data 1-18

Genes (49): SACM1L, SUMF2, METTL23, CPS1, TTC39B, GCKR, LIMD1, SLC5A6, GTF3C2, PSPH, SLC7A1, SLC4A1AP, CCT6A, SLC51A, MXRA7, MFSD11, CHCHD2, HMGCS2, NRBP1, SLC1A4, SLC6A20, SLC16A8, LARS2, ZNF713, EIF2B4, PHKG1, SLC1A1, JMJD1C, SNX17, PPP2R5A, CD109, TMEM161B, KRTCAP3, ZNF513, DNAJC24, PAX6, NUPR2, PPM1G, PHGDH, CERS4, NRBF2, EOMES, PACC1, IFT172, FBN3, ZNF512, JMJD6, REEP3, SLC4A7
Column: 42003_2021_1788_MOESM4_ESM.xlsx-Supplementary_Data_12-Symbol
Caption: After quality control and imputation, genotype data for 7,289,5**1**  Supplementary Data 1-18

Genes (51): ZNF513, SLC6A20, GTF3C2, MRPS17, IFT172, DCDC1, JMJD1C, CHCHD2, SLC4A1AP, JMJD6, PACC1, CCT6A, MFSD11, DNAJC24, PAX6, CD109, PHGDH, PSPH, NUPR2, SEPTIN14, METTL23, LARS2, PPP2R5A, KRTCAP3, PHKG1, SNX17, EOMES, ZNF713, EIF2B4, TTC39B, TMEM161B, REEP3, SLC4A7, SRSF2, SLC7A1, NRBF2, NRBP1, LIMD1, ZNF512, SLC1A4, PPM1G, SACM1L, SLC16A8, SLC51A, SLC1A1, NIPSNAP2, SUMF2, SLC5A6, MXRA7, CPS1, CERS4
Column: 42003_2021_1788_MOESM4_ESM.xlsx-Supplementary_Data_13-Symbol
Caption: After quality control and imputation, genotype data for 7,289,5**1**  Supplementary Data 1-18

Genes (7): NRBF2, IFT172, TTC39B, PHGDH, DNAJC24, MXRA7, SLC1A1
Column: 42003_2021_Article_1788.nxml--Symbol
Caption: six tissues in which SNP-regulated expression significantly affected disease risk (FDR < 0.05) (Table **4**)  TWAS results in tissues relevant for MacTelTTC39BMXRA7NRBF2DNAJC24SLC1A1IFT172PHGDH

Paper: PMC7925591
